Source: Rummagene, which extracts columns of genes from supplementary tables. Genes are given as human symbols even where the study used another organism, and not in the table's order.

Genes (5): C6orf15, F2, GDF15, MAP3K14, STS
Column: v1.xml-Table_3-ROIs

Paper: PMC13478826
